Gene lists read by software from the paper's tables and supplementary files (Rummagene). Names were converted to human gene symbols, whatever the organism studied; row order is not kept.

Genes (10): APC2, IL18R1, CCDC8, FAR1, ZBED6, ARG1, ZFC3H1, ANGPTL7, LAD1, CDC26
Column: bsr-40-bsr20194041.nxml--Coding_gene
Caption: pairs lncRNA–mRNA (IGF2-AS/IGF2, AL139353.2/HEATR5A, AC003102.1/UBTF, AC010247.2/POU2F2, AC005034.3/MRPL19, AL031666.2/ZMYND8, and AFAP1-AS1/AFAP1), as showed in the **Table 8**  The cis-regulated target genes of lncRNAsIGF2HEATR5AUBTFPOU2F2MRPL19ZMYND8AFAP1

Genes (7): POU2F2, ZMYND8, UBTF, IGF2, HEATR5A, AFAP1, MRPL19
Column: bsr-40-bsr20194041.nxml--Gene

Paper: PMC7364483
